Paper: PMC11961546 (part 4 of 5)
Gene lists read by software from the paper's tables and supplementary files (Rummagene). Names were converted to human gene symbols, whatever the organism studied; row order is not kept.

Column: 11010_2024_5064_MOESM7_ESM.xlsx-NK_cell-gene
Genes (1364): ABCA1 ABCB1 ABCC1 ABCF1 ABCG1 ABHD17A ABHD2 ABHD3 ABI3 ABR ABTB1 ABTB2 ACAP2 ACSL1 ACSL4 ACTB ACTG1 ACTN1 ADAM17 ADAM28 ADAMTS17 ADD3 ADGRE2 ADGRG1 ADGRG3 AFAP1L2 AFF1 AFF4 AGTPBP1 AHCTF1 AHCYL2 AHI1 AHNAK AHSA1 AIF1 AKAP5 AKAP9 AKNA AKR1C3 AKT3 ALDH1A2 ALOX5 ALOX5AP ALPK1 ANAPC11 ANAPC16 ANKHD1 ANKRD12 ANKRD37 ANKRD44 ANP32A ANP32B ANP32E ANTXR2 ANXA1 ANXA5 ANXA6 AOAH AP2B1 APBA2 APLP2 APMAP AQP9 AREG ARHGAP15 ARHGAP18 ARHGAP21 ARHGAP25 ARHGAP26 ARHGDIB ARHGEF3 ARID2 ARIH1 ARK2C ARL4C ARPC1B ARPC2 ASCC3 ASH1L ASPH ATF6 ATG2A ATG3 ATG7 ATM ATP10A ATP11A ATP13A3 ATP1B3 ATP2B1 ATP2B4 ATP2C1 ATP5F1E ATP5ME ATP5MJ ATP5MK ATP5PB ATP5PD ATP6V0C ATP6V0D1 ATP6V1A ATP6V1B2 ATP6V1H ATP8B4 ATR ATXN10 ATXN7L1 AUH AZIN1 B3GNT5 B4GALT1 B4GALT5 BACH2 BAG3 BASP1 BATF BAZ1A BAZ1B BAZ2B BCAS3 BCL11B BCL2 BCL2A1 BCL2L11 BCL3 BCL6 BCLAF1 BDP1 BICD1 BICDL1 BICRAL BID BIN2 BIRC3 BMAL1 BNC2 BORCS5 BRAF BRD2 BRI3 BTBD9 BTG1 BTG2 BTG3 BTN3A1 C11orf58 C12orf57 C12orf75 C19orf53 C1GALT1 C1orf21 C5AR1 C9orf72 C9orf78 CACYBP CALM1 CALM2 CAMK1D CAMKK2 CAPG CAPZB CARD16 CASK CASP4 CASP8 CBL CBLB CBX3 CCDC141 CCDC88C CCL3 CCL3L3 CCL4 CCL4L2 CCL5 CCM2 CCND2 CCND3 CCNL1 CCRL2 CCT2 CCT3 CCT4 CD2 CD226 CD244 CD247 CD27 CD300A CD38 CD3D CD3E CD3G CD44 CD47 CD52 CD53 CD55 CD63 CD69 CD7 CD74 CD82 CD83 CD8A CD8B CD96 CD99 CDC14A CDC42EP3 CDC42SE1 CDK6 CDKAL1 CDKN1A CDKN2C CDV3 CEBPB CEBPZ CELF2 CEMIP2 CEP170 CEP350 CEP78 CEP83 CERS6 CFAP97 CFLAR CGAS CHD2 CHD9 CHKA CHMP1B CHORDC1 CHST11 CHST12 CHST15 CHURC1 CKLF CKS2 CLEC2B CLEC2D CLEC4E CLEC7A CLIC3 CLK1 CLNK CMC1 CMIP CMTM1 CMTM2 CMTM3 CMTM6 CNN2 CNOT2 CNOT6L CNTRL COMMD10 COP1 COPA CORO1A COTL1 COX5B COX6B1 COX7A2 COX7C COXFA4L3 CPD CPEB4 CPQ CRBN CREB5 CREBRF CREM CRIM1 CRIP1 CRK CSF1 CSF2RB CSF3R CSGALNACT1 CSRNP1 CST7 CTBP2 CTSS CTSW CUX1 CWC15 CWF19L2 CX3CR1 CXCL1 CXCL13 CXCL8 CXCR2 CXCR4 CYB5R4 CYBA CYFIP2 CYLD CYRIA CYRIB CYSTM1 CYTH1 DAPK2 DAZAP2 DBI DDX17 DDX18 DDX24 DDX39B DDX3X DDX60L DECR1 DEDD2 DEK DENND1B DENND2D DENND4A DENND4C DENND5A DENND6A DENR DGKD DGKZ DHRS3 DHRS7 DIP2A DIP2B DISC1 DMXL2 DNAJA1 DNAJA4 DNAJB1 DNAJB4 DNAJB6 DNAJC5 DNAJC8 DNM2 DNMT1 DNMT3A DNPH1 DOCK11 DOCK2 DOCK4 DOCK5 DOCK8 DOK2 DPF3 DPYD DRAM1 DSE DTHD1 DUSP1 DUSP16 DUSP2 DUSP5 DYNC1I2 DYNLL1 DYNLT1 DZIP3 ECE1 ECI2 EEF1G EFHD2 EGR1 EGR3 EID1 EIF1 EIF2S2 EIF3A EIF3I EIF3J EIF4A2 EIF4G3 EIF5 EIF5B ELF4 ELL2 ELMO1 ELOB ELOVL5 ELOVL6 EMP3 ENG ENO1 EPAS1 EPG5 EPSTI1 ERBIN ERGIC1 ERICH1 ERLEC1 ERMP1 ERN1 ERO1B ETS1 ETS2 ETV6 EVL EXOC2 EXT1 EZH2 F2R FAM111A FAM13A FAM177A1 FAM3C FAM53B FANCL FARS2 FBXL17 FBXL20 FBXL5 FBXO11 FBXO34 FBXW7 FCER1G FCGR2A FCGR3A FCGR3B FCRL6 FGD4 FGFBP2 FGFR1OP2 FKBP11 FKBP1A FKBP4 FKBP5 FLI1 FLNA FLOT1 FNBP4 FNDC3B FNIP1 FOS FOSB FOSL2 FOXN3 FOXO1 FOXO3 FOXP1 FPR1 FPR2 FRG1 FRMD4A FRMD4B FTH1 FTL FUT8 FXR1 FXYD5 FYB1 G0S2 G3BP2 GAB2 GAB3 GADD45A GADD45B GADD45GIP1 GAPDH GBE1 GBP1 GBP2 GCA GCH1 GFM2 GIMAP1 GIMAP4 GIMAP7 GK GK5 GLCCI1 GLIPR2 GLS GLT1D1 GLUL GMDS GNAQ GNB1 GNG10 GNPTAB GOLGB1 GOLM1 GOLM2 GON4L GPATCH8 GPBP1 GPHRA GPHRB GPR160 GPR171 GPR65 GPR82 GRAMD1B GRAP2 GRB2 GRK5 GSAP GSTP1 GTPBP1 GZMA GZMB GZMH GZMK GZMM H1-10 H1-4 H2AX H2AZ1 H3-3A H3-3B H4C3 HADHA HCK HDAC4 HDDC2 HERC1 HERPUD1 HIBCH HIF1A HIKESHI HIP1 HIPK2 HIVEP1 HIVEP2 HIVEP3 HLA-DPA1 HLA-DQB1 HLA-DRA HLA-DRB1 HLA-E HLA-F HMGB2 HMGN1 HMOX1 HNRNPD HNRNPK HNRNPM HSH2D HSP90AA1 HSP90AB1 HSP90B1 HSPA1A HSPA1B HSPA4 HSPA6 HSPA8 HSPA9 HSPB1 HSPD1 HSPE1 HSPH1 ICAM1 ID2 ID3 IDH2 IER2 IER3 IER5 IER5L IFI16 IFI27 IFI30 IFI35 IFI44 IFI44L IFI6 IFIT2 IFIT3 IFITM10 IFITM2 IFITM3 IFNG IFNGR2 IFRD1 IGF2R IGFBP2 IGFBP7 IGSF6 IK IKZF1 IKZF3 IL12RB2 IL18R1 IL1B IL1R1 IL1R2 IL1RAP IL2RB IL32 IL6R ILRUN INPP4A INPP5A INTS6 INTS6L IQGAP2 IQSEC1 IRAK2 IRAK3 IRAK4 IRF1 IRF8 IRS2 ISG20 ITCH ITGA1 ITGA4 ITGAE ITGAL ITGAX ITGB1 ITGB2 ITM2B ITM2C ITPR1 ITPRIP IVNS1ABP JARID2 JAZF1 JMJD1C JMJD6 JMY JOSD1 JUN JUNB JUND KATNAL1 KATNBL1 KCNE1 KCNJ15 KCNQ5 KDM5B KDM6A KDM6B KIAA0825 KIAA1671 KIF13B KIF5B KIR2DL4 KLF12 KLF13 KLF2 KLF3 KLF6 KLHL2 KLHL24 KLHL6 KLRC1 KLRC2 KLRC3 KLRD1 KLRF1 KMT2C KRT14 KRT16 KRT17 KRT5 KRT6A KRT81 KRT86 KTN1 LAG3 LAPTM5 LARP4B LARP7 LAT2 LBH LCP2 LDB2 LDHA LDLRAD4 LEO1 LGALS3 LIMK2 LIMS1 LITAF LMBR1 LNPEP LPAR6 LPCAT1 LPGAT1 LPP LRBA LRG1 LRIF1 LRP10 LRRFIP1 LRRK2 LSP1 LST1 LTB LUZP1 LY6E LY96 LYN MACROH2A1 MAF MAML2 MAML3 MAN1A1 MAP1LC3B MAP2K3 MAP2K6 MAP3K2 MAP4 MAP4K4 MAPK1 MARCKS MBNL2 MBOAT7 MBP MCL1 MCTP1 MCTP2 MCU MDFIC MDM4 MED13L MEF2A MEGF9 MESD METAP2 METTL15 MGAM MGAT4A MGAT5 MICU2 MIDEAS MIF MLKL MLLT3 MNDA MOB3A MOB4 MON2 MORF4L2 MPG MRPL1 MRPL18 MRPS5 MRPS6 MRTFA MSI2 MSN MT-ATP6 MT-ATP8 MT-CO1 MT-CO2 MT-CO3 MT-CYB MT-ND1 MT-ND2 MT-ND3 MT-ND4 MT-ND4L MT-ND5 MT1E MT2A MTAP MTF2 MTHFS MTM1 MTSS1 MX2 MXD1 MYBL1 MYH9 MYL12A MYLIP MYO1E MYO1F MYO1G N4BP1 N4BP2L2 NAA16 NAA50 NABP1 NAMPT NAP1L1 NBN NCALD NCAM1 NCF2 NCOA1 NCOR2 NCR1 NDFIP2 NDUFA1 NDUFA10 NDUFA3 NDUFB1 NDUFB9 NDUFC1 NEDD9 NF1 NFAT5 NFATC2 NFE2L2 NFE2L3 NFKB1 NFKBIA NFKBIZ NHERF1 NIBAN1 NICOL1 NKG7 NKRF NLRC3 NLRC5 NME1 NME2 NMT1 NOL7 NOL8 NOP58 NOTCH2 NOTCH2NLC NPC1 NR3C1 NR4A1 NR4A2 NSMAF NSMCE2 NUB1 NUCKS1 NUCLEOLIN NUDC NUFIP2 NUMB NUP98 OAZ1 OPA3 OPTN ORMDL1 OSBPL5 OSBPL8 OSM OXNAD1 P2RY8 P4HA1 PABPC1 PACSIN2 PAG1 PAIP1 PAK1 PAK2 PARP15 PARP4 PATJ PCBP1 PCED1B PCID2 PCNX1 PCNX2 PCNX4 PDCD5 PDCL3 PDE3B PDE4A PDE4B PDE4D PDE7A PDIA3 PEBP1 PELI1 PER1 PGS1 PHACTR1 PHACTR2 PHF8 PHKB PHLPP1 PHYKPL PICALM PIK3AP1 PIK3CD PIK3R5 PIK3R6 PILRA PIM3 PIP4K2A PITPNA PKM PLAC8 PLAUR PLCB1 PLCL2 PLEK PLEKHA1 PLIN2 PLK3 PLPP1 PLSCR1 PLXNA4 PLXNC1 PMAIP1 PNPLA8 PNRC1 POLR2L POU2F1 POU2F2 PPCDC PPIF PPM1L PPP1R13B PPP1R15A PPP1R16B PPP1R2 PPP1R9A PPP2R2B PPP2R2D PPP2R5A PPP2R5C PPP3CB PPP3CC PPP6R3 PRDM1 PREX1 PRF1 PRKACB PRKAR2A PRKCA PRKCB PRKCQ PRKD2 PRKX PRMT2 PRNP PRP4K PRPF40A PRR5 PRR5L PRRC2C PRSS23 PSMA4 PSMA7 PSMB3 PSMB4 PSMB9 PSME1 PSME4 PSTPIP2 PTAFR PTEN PTGDR PTGES3 PTGS2 PTMA PTMS PTPN12 PTPN22 PTPN4 PTPRA PTPRE PTPRJ PXN PYHIN1 QKI R3HDM2 RAB11A RAB1A RAB21 RAB31 RAB3GAP1 RAB5IF RAB7A RAB8B RABGAP1L RABGEF1 RAC1 RAD21 RALA RALB RALGAPA1 RALY RANBP2 RANGAP1 RAP1B RAP1GAP2 RAP1GDS1 RAPGEF1 RAPGEF2 RASA1 RASA2 RASA3 RASGEF1B RASSF1 RASSF2 RASSF3 RBBP8 RBL2 RBM17 RBM47 RBMX RBPJ RCSD1 RDX REL RELB RESF1 RFC1 RGCC RGS1 RGS10 RGS16 RGS2 RGS3 RHOH RILPL2 RIN3 RIPOR2 RLF RNF13 RNF144B RNF149 RNF166 RNF168 RNF19B RNF213 ROMO1 RORA RPL23 RPL31 RPL37 RPL41 RPLP2 RPS16 RPS20 RPS6KA3 RSL1D1 RSRC2 RTF1 RTN3 RUNX1 RUNX2 RWDD1 RYBP S100A11 S100A2 S100A4 S100A8 S100A9 S100PBP SAMD9 SAMHD1 SAMSN1 SARAF SAT1 SBF2 SCFD2 SCML4 SDCBP SDCCAG8 SEC14L1 SEC62 SECISBP2 SEL1L3 SELENOH SELENOK SELL SELPLG SEMA4D SEPTIN7 SERBP1 SERPINA1 SERPINH1 SERTAD1 SESN3 SET SETD2 SF3B2 SFMBT2 SFN SGCD SGK1 SH3BGRL3 SH3BP5 SH3GLB1 SH3KBP1 SIGLEC5 SIK3 SIPA1L1 SIRPA SIRPG SKAP1 SKAP2 SKI SKIL SLA SLAMF6 SLBP SLC11A1 SLC12A6 SLC15A4 SLC16A3 SLC16A7 SLC25A13 SLC25A37 SLC25A6 SLC2A3 SLC38A2 SLC39A6 SLC3A2 SLC43A2 SLC44A2 SLC5A3 SLC7A5 SLC8A1 SLC8B1 SLC9A9 SLFN12L SLFN5 SLK SLPI SLTM SMAD3 SMAD7 SMAP2 SMARCA5 SMCHD1 SMURF1 SMYD3 SNAP23 SNRPB2 SNRPD2 SNTB1 SNU13 SNW1 SNX10 SNX3 SNX9 SOCS1 SOD1 SOD2 SON SORL1 SOX4 SPAG9 SPATS2L SPI1 SPON2 SPP1 SPRR1B SPRY1 SPRY2 SQSTM1 SRGAP3 SRGN SRRM1 SSB SSH2 SSRP1 ST13 ST6GAL1 ST8SIA6 STAM STAMBPL1 STAT1 STAT3 STAT4 STAT5B STIP1 STK10 STK38 STK39 STK4 STK40 STRN3 STX11 STX3 STX8 SUCLG1 SUCLG2 SUGP2 SUSD6 SVIL SYAP1 SYF2 SYK SYNE1 SYNE2 SYNRG SYTL1 SYTL3 TAGAP TANK TAX1BP1 TBC1D14 TBC1D8 TBCB TBX21 TBXAS1 TCF7L2 TCP1 TECPR2 TENT4B TENT5A TERF2IP TET2 TET3 TFDP2 TGFB1 TGFBR2 TGFBR3 TGIF2 TIAM1 TIGIT TLE3 TLE5 TLR2 TLR4 TMBIM4 TMCC3 TMCO1 TMEM154 TMEM168 TMEM181 TMEM258 TMEM71 TMIGD2 TNFAIP2 TNFAIP3 TNFAIP6 TNFRSF18 TNFRSF1A TNFRSF1B TNFSF10 TNFSF13B TNFSF14 TNIP1 TNIP3 TOM1 TOX TOX2 TPK1 TPM3 TPM4 TPR TPST1 TPT1 TRA2B TRAF3 TRAF3IP3 TRAF5 TRANK1 TRAPPC10 TREM1 TRERF1 TRIB1 TRIM22 TRIM25 TRIM26 TSHZ1 TSPAN5 TSPYL2 TTC13 TTC14 TTC17 TTC38 TTC39C TTC7A TTN TUBA4A TUBB4B TULP2 TUT7 TXK TXNDC17 TXNIP U2SURP UBAC2 UBAP1 UBASH3B UBB UBC UBE2B UBE2D1 UBE2H UBE2R2 UBE2S UBL5 UBR2 UBR5 UBTF UBXN4 UCP2 UGP2 UQCR10 UQCRB UQCRQ USP15 USP16 USP24 USP28 USP32 USP8 USP9X USPL1 UTRN VAMP2 VASP VAV1 VAV3 VCL VDAC1 VIM VMP1 VPS13B VPS13C VPS37B VPS8 WAC WDFY3 WDR37 WHRN WIPF3 WSB1 WTAP WWOX XAF1 XCL1 XCL2 XPO6 XRN2 XYLT1 YPEL1 YPEL5 YTHDF3 YWHAB YWHAE ZAP70 ZBTB1 ZBTB16 ZBTB20 ZBTB38 ZBTB44 ZC3H12A ZC3H15 ZC3HAV1 ZCCHC7 ZDHHC14 ZDHHC18 ZDHHC20 ZDHHC21 ZEB1 ZEB2 ZFAND2A ZFAND3 ZFAND5 ZFHX3 ZFP36 ZFP36L1 ZFR ZNF267 ZNF331 ZNF438 ZNF683 ZNF718 ZNF83 ZNF831 ZNF91 ZNHIT1 ZRANB2 ZSWIM6

Column: 11010_2024_5064_MOESM7_ESM.xlsx-B_cell-gene
Genes (1482): ABCC1 ABCF1 ABHD3 ABI1 ACAP1 ACAP2 ACBD6 ACIN1 ACOXL ACTB ACTG1 ACTR2 ACTR3 ADAM10 ADAM19 ADAM28 ADD1 ADD3 ADK ADNP AFF2 AFF3 AFF4 AFTPH AGO3 AHCTF1 AHI1 AIM2 AIMP1 AKAP10 AKAP13 AKNA AKT3 ALCAM ALDH1L2 ALOX5AP ANAPC16 ANKRD10 ANKRD11 ANKRD13A ANKRD17 ANKRD28 ANKRD44 ANP32B ANP32E ANTXR2 ANXA11 ANXA2 ANXA6 AP1B1 AP2B1 AP3B1 APBB1IP APEX1 APPL1 ARAP2 ARB2A ARF6 ARFGEF1 ARGLU1 ARHGAP15 ARHGAP17 ARHGAP24 ARHGAP25 ARHGAP30 ARHGDIB ARHGEF18 ARID1A ARID1B ARID4A ARID4B ARID5B ARIH1 ARL15 ARL6IP5 ARPC1B ARPC2 ARPC3 ARPC5 ARPC5L ASAP1 ASH1L ASXL1 ATAD2B ATF7IP ATF7IP2 ATG7 ATM ATP1B3 ATP2A3 ATP2B1 ATP5F1E ATP5MC2 ATP5ME ATP5MJ ATP5MK ATP5PD ATP6V0E1 ATP6V1G1 ATP8A1 ATR ATRX ATXN1 ATXN10 AUTS2 B2M B4GALT1 BACH2 BANK1 BASP1 BAX BAZ1A BAZ1B BBLN BBX BCL11A BCL2 BCLAF1 BDP1 BICD1 BIRC3 BIRC6 BLK BLNK BLTP1 BMP2K BOD1L1 BPTF BRAF BRD10 BRD4 BRD7 BRK1 BTBD9 BTF3 BTG1 BTG2 BTN3A2 BUD31 C11orf58 C12orf75 C19orf53 C1GALT1 C2CD5 C6orf62 CACYBP CADM1 CADPS2 CALM1 CALM2 CALM3 CAMK1D CAMK2D CAP1 CAPN2 CAPZA1 CAPZB CARD11 CARD8 CARMIL1 CASK CASP10 CASP4 CASP8 CAST CBFB CBLB CBX3 CBX5 CCAR1 CCDC50 CCDC6 CCDC91 CCL5 CCM2 CCND3 CCNH CCNI CCNY CCSER1 CCSER2 CCT2 CCT3 CCT4 CCT6A CD24 CD2AP CD37 CD38 CD44 CD47 CD48 CD52 CD53 CD55 CD59 CD69 CD74 CD79A CD79B CD82 CD83 CD99 CDC40 CDC42 CDC42SE2 CDK13 CDK14 CDK19 CDK5RAP2 CEBPZ CELF1 CELF2 CEP128 CEP170 CEP350 CEP57 CEP85L CERT1 CFAP97 CFL1 CGAS CHCHD3 CHD1 CHD2 CHD6 CHD7 CHD9 CHLSN CHODL CHORDC1 CHST11 CHST15 CHURC1 CIB1 CIBAR2 CIITA CIRBP CKLF CKS2 CLEC16A CLEC2B CLEC2D CLIC1 CLK1 CLTA CMIP CMSS1 CMTM6 CMTM7 CNBP CNN2 CNOT1 CNOT2 CNOT4 CNPY3 CNST CNTRL COA1 COBLL1 COG5 COL19A1 COMMD10 COMMD6 COP1 COPS9 CORO1A COTL1 COX17 COX20 COX4I1 COX5B COX6B1 COX6C COX7B COX7C COXFA4 CPEB4 CPNE5 CPSF6 CREB1 CREB3L2 CREBBP CREBRF CRIP1 CROCC CSK CSNK1A1 CSNK1G3 CTCF CTNNB1 CTSC CTSH CTSS CUL3 CWF19L2 CXCR4 CXXC5 CYBB CYCS CYFIP2 CYRIA CYRIB CYSLTR1 CYTH1 CYTIP DAAM1 DAPP1 DAZAP2 DBI DBNL DCAF6 DCAF7 DDX17 DDX18 DDX21 DDX24 DDX27 DDX46 DDX5 DECR1 DEK DENND4A DERL3 DGKD DGLUCY DGUOK DHX36 DIAPH1 DIAPH2 DIP2B DIPK1A DLG1 DMXL1 DNAJA1 DNAJB1 DNAJB6 DNAJC1 DNAJC10 DNAJC15 DNAJC8 DOCK10 DOCK11 DOCK2 DOCK8 DPEP1 DRAM2 DTNB DUSP1 DUT DYM DYNC1H1 DYNC1I2 DYNLL1 DYRK1A EBF1 EEA1 EEF1A1 EEF1B2 EEF1D EEF1G EEF2 EFCAB14 EHMT1 EID1 EIF1 EIF1AX EIF1AY EIF1B EIF2AK2 EIF2S2 EIF2S3 EIF3A EIF3D EIF3E EIF3F EIF3H EIF3I EIF3J EIF3K EIF3L EIF3M EIF4A2 EIF4A3 EIF4B EIF4G2 EIF4G3 EIF5 EIF5B ELF1 ELF2 ELK3 ELL2 ELMO1 ELOVL5 ELP2 ELP4 EMB EML4 EMP3 ENO1 ENSA ENTPD1 EP300 EPB41 EPC1 EPC2 EPS15 EPSTI1 ERAP2 ERBIN ERICH1 ERLEC1 ERN1 ERP29 ESR1 ESYT2 ETS1 ETV6 EVI2B EVL EXOC2 EXOC6 EZR FAF1 FAM107B FAM120B FAM13B FAM3C FAM53B FARS2 FAU FBXL17 FBXO11 FBXW11 FBXW4 FBXW7 FCHSD2 FCMR FCRL1 FCRL5 FGD2 FIP1L1 FKBP11 FLI1 FNBP1 FNBP4 FNDC3B FOXN3 FOXO1 FOXP1 FRYL FTH1 FUBP1 FUS FXR1 FXYD5 FYRD1 GAB1 GADD45B GAPDH GAS6 GATAD2A GATAD2B GCC2 GDI2 GGA2 GGNBP2 GLCCI1 GLIPR1 GLS GMDS GMFG GNAI2 GNAS GNB1 GNG2 GNG7 GNPTAB GOPC GPATCH8 GPBP1 GPBP1L1 GPCPD1 GPR183 GPSM3 GRB2 GRK3 GRK5 GSAP GSK3B GSPT1 GSTK1 H1-10 H2AZ1 H3-3A H4C3 HADHA HCLS1 HCST HDAC9 HERC1 HERC4 HERPUD1 HIBCH HIF1A HINT1 HIVEP1 HIVEP2 HLA-A HLA-B HLA-DMA HLA-DMB HLA-DPA1 HLA-DPB1 HLA-DQA1 HLA-DQA2 HLA-DQB1 HLA-DRA HLA-DRB1 HLA-E HLA-F HM13 HMGB1 HMGB2 HMGN1 HMGN2 HNRNPA1 HNRNPA2B1 HNRNPA3 HNRNPC HNRNPD HNRNPDL HNRNPH1 HNRNPH3 HNRNPK HNRNPM HNRNPR HNRNPU HOOK3 HSP90AA1 HSP90AB1 HSPA1B HSPA4 HSPA8 HSPA9 HSPB1 HSPD1 HSPE1 HSPH1 HUWE1 HVCN1 ID2 IDI1 IER2 IER5 IFI16 IFITM2 IFNGR2 IK IKZF1 IKZF3 IL6ST ILF3 IMMP2L IMMT INPP5D INTS6 IQCB1 IQGAP1 IRAG2 IRF1 ISG15 ITFG1 ITGA4 ITGA6 ITGA8 ITGB1 ITGB3BP ITM2C ITPR1 ITSN2 JAK1 JARID2 JAZF1 JCHAIN JMJD1C JPT1 JSRP1 JUN JUNB JUND KANSL1 KAT2B KAT6A KCMF1 KDM4C KDM5A KHDRBS1 KHDRBS2 KIF2A KIF5B KLF12 KLF2 KLF6 KMT2A KMT2C KMT2E KMT5B KPNB1 KRT14 KTN1 KYNU LAMTOR4 LAMTOR5 LAPTM5 LARGE1 LARP4B LARP7 LAX1 LBH LCOR LCP1 LDLRAD4 LGALS1 LIMD2 LIMS1 LMAN1 LMBR1 LMBRD1 LMO4 LNPEP LPIN1 LPP LPXN LRBA LRCH1 LRCH3 LRPPRC LRRFIP1 LSM14A LSM2 LSM3 LSM6 LSM7 LSM8 LSP1 LTB LUC7L2 LUC7L3 LY6E LY86 LYN LYST MACF1 MALT1 MAML2 MAN1A1 MANBA MANEA MAP3K1 MAP3K2 MAP4 MAP4K4 MAPK1 MAPK14 MAPKAP1 MAPRE1 MAPRE2 MARCKS MARF1 MARK3 MAX MBD4 MBD5 MBNL1 MBNL2 MBP MDFIC MECP2 MED13 MED13L MEF2A MEF2C METAP2 MGAT5 MGMT MICAL3 MIER1 MIS18BP1 MITD1 MLLT10 MNAT1 MOB1A MOB3A MORC3 MPHOSPH8 MRPL18 MRPL33 MRPS18B MRPS5 MRTFA MS4A1 MSN MT-ATP6 MT-ATP8 MT-CO1 MT-CO2 MT-CO3 MT-CYB MT-ND1 MT-ND2 MT-ND3 MT-ND4 MT-ND4L MT-ND5 MT2A MTF2 MTPN MTSS1 MX1 MYCBP2 MYH9 MYL12A MYL12B MYL6 MYO5A MYO9B MZB1 MZT2A N4BP2L2 NAA15 NABP1 NACA NAP1L1 NASP NCK2 NCOA1 NCOA3 NCOA7 NCOR1 NDUFA10 NDUFA3 NDUFB2 NDUFS4 NDUFS5 NEK7 NEMF NF1 NFAT5 NFATC2 NFE2L2 NFKB1 NFKBIA NIBAN1 NIN NIPBL NKTR NLRC5 NMT1 NOL7 NOP53 NOP58 NPM1 NR3C1 NRF1 NSA2 NSD1 NSD3 NSMCE2 NSRP1 NT5C3A NUB1 NUCKS1 NUCLEOLIN NUDC NUFIP2 NUGGC NXPE3 OCIAD1 ODC1 OFD1 OGA OOEP OPTN OSBPL10 OSBPL8 PABPC1 PACS1 PAFAH1B1 PAG1 PAK2 PALM2AKAP2 PAN3 PARK7 PARN PARP1 PARP14 PARP15 PARP4 PARP8 PARP9 PAX5 PCBP1 PCBP2 PCED1B PCM1 PCNX1 PDCD10 PDCD4 PDE4D PDE7A PDIA3 PDK1 PDLIM1 PDS5A PEAK1 PEBP1 PECAM1 PFDN1 PFDN5 PFN1 PGK1 PGM3 PHACTR4 PHB2 PHF11 PHF14 PHF20 PHF3 PHF6 PHIP PHKB PHTF2 PHYKPL PIAS1 PICALM PIK3AP1 PIK3CA PIKFYVE PIM2 PIP4K2A PKIG PKM PKN2 PLCG2 PLCL2 PLEKHA2 PLEKHG1 PLXNC1 PNISR PNN PNRC1 PNRC2 POGZ POLR1D POLR2B POLR2G POU2F1 POU2F2 PPDPF PPHLN1 PPIA PPIG PPM1B PPM1G PPM1K PPP1CA PPP1CC PPP1R12A PPP1R14B PPP1R15A PPP1R16B PPP1R18 PPP2R2A PPP2R5C PPP2R5E PPP3CA PPP3CB PPP3CC PPP3R1 PPP4R3A PPP4R3B PPP6R1 PRDM1 PRDM2 PRDX4 PREX1 PRH1 PRKACB PRKCB PRKCE PRKD3 PRKDC PRP4K PRPF38B PRPF40A PRPF6 PRRC2B PRRC2C PSIP1 PSMA4 PSMA7 PSMB4 PSMB9 PSME1 PSMG2 PTBP1 PTBP3 PTEN PTGES3 PTK2B PTMA PTPN1 PTPN22 PTPN6 PTPN7 PTPRA PTPRC PTPRJ PUM2 R3HDM2 RAB10 RAB11A RAB11FIP1 RAB14 RAB21 RAB31 RAB3GAP2 RAB8B RABEP1 RABGAP1L RAC2 RACK1 RAD21 RAD51B RALA RALBP1 RALGAPA1 RALGPS2 RAN RAP1A RAP1B RAP1GDS1 RAPGEF1 RAPGEF6 RASA1 RASA2 RASGRP3 RASSF2 RB1 RBBP6 RBFOX2 RBIS RBM17 RBM25 RBM26 RBM3 RBM39 RBM5 RBM8A RBMX RBPJ RBX1 RC3H1 RCOR3 RCSD1 RECQL REL RERE RESF1 REV3L RFX3 RFX7 RHBDF2 RHEX RHOA RHOH RHOQ RICTOR RIOK3 RIPOR2 RLF RNASE6 RNASEH2B RNASET2 RNF115 RNF13 RNF145 RNF169 RNF19A RNF213 RNF216 RNF38 RNGTT RNMT RNPS1 RO60 ROCK1 ROMO1 RPA3 RPAIN RPL10 RPL10A RPL11 RPL12 RPL13 RPL13A RPL14 RPL15 RPL17 RPL18 RPL18A RPL19 RPL21 RPL22 RPL23 RPL23A RPL24 RPL26 RPL27 RPL27A RPL28 RPL29 RPL3 RPL30 RPL31 RPL32 RPL34 RPL35 RPL35A RPL36 RPL36A RPL37 RPL37A RPL38 RPL39 RPL4 RPL41 RPL5 RPL6 RPL7 RPL7A RPL8 RPL9 RPLP0 RPLP1 RPLP2 RPRD2 RPS10 RPS11 RPS12 RPS13 RPS14 RPS15 RPS15A RPS16 RPS17 RPS18 RPS19 RPS2 RPS20 RPS21 RPS23 RPS24 RPS25 RPS27 RPS27A RPS28 RPS29 RPS3 RPS3A RPS4X RPS4Y1 RPS5 RPS6 RPS6KA3 RPS7 RPS8 RPS9 RPSA RRBP1 RREB1 RSBN1L RSF1 RSL1D1 RSRC1 RSRC2 RSRP1 RTN4 RUBCNL RUNX3 S100A10 S100A11 S100A2 S100A4 S100A6 S100A8 SAFB SAMD9 SAMD9L SAMSN1 SAP18 SARAF SCAF11 SCAPER SCFD2 SCIMP SCLT1 SDC1 SDCCAG8 SDF2L1 SEC11C SEC14L1 SEC24A SEC24D SECISBP2L SEL1L SELENOS SELL SEMA4B SEMA4D SENP6 SEPTIN6 SEPTIN7 SEPTIN9 SERBP1 SERF2 SERPINB1 SERPINB9 SERTAD2 SESN1 SESN3 SET SETBP1 SETD2 SETX SF1 SF3B1 SFPQ SFSWAP SGMS1 SH3BGRL SH3BGRL3 SH3BP5 SH3KBP1 SHLD1 SHOC2 SIDT1 SIK3 SINHCAF SIPA1L1 SIPA1L3 SKAP2 SKIL SKP1 SLA SLAMF7 SLC12A6 SLC15A4 SLC25A3 SLC25A5 SLC25A6 SLC2A3 SLC38A1 SLC44A1 SLC4A7 SLIRP SLTM SMAD2 SMAP2 SMARCA2 SMARCA5 SMARCB1 SMARCC1 SMC3 SMC4 SMC5 SMC6 SMCHD1 SMDT1 SMG1 SMG6 SMIM14 SNAP23 SNRPB SNRPB2 SNRPC SNRPD1 SNRPD2 SNRPE SNRPF SNRPG SNU13 SNX10 SNX2 SNX25 SNX29 SNX3 SNX6 SNX9 SOD1 SON SOX5 SP100 SP110 SP140 SP140L SPATS2 SPCS2 SPCS3 SPEN SPG11 SPIDR SPPL2A SRI SRP14 SRPK2 SRRM1 SRRM2 SRSF10 SRSF11 SRSF2 SRSF3 SRSF4 SRSF5 SRSF7 SS18 SSB SSBP1 SSH2 SSPN SSR3 SSR4 ST13 ST3GAL5 ST8SIA4 STAG1 STAG2 STAMBPL1 STAP1 STAT1 STAT3 STAU2 STIM1 STIM2 STK10 STK17A STK17B STK24 STK4 STRBP STX7 STX8 SUCLA2 SUCLG1 SUCLG2 SUSD6 SWAP70 SYF2 SYK SYNCRIP SYNGR2 SYNRG SYPL1 TAB2 TAF15 TAF1D TAF3 TAF4B TAF7 TAGLN2 TANK TAOK3 TAPBP TAX1BP1 TBC1D1 TBC1D22A TBC1D5 TBCA TBCB TBCEL TBCK TBL1XR1 TBXAS1 TCERG1 TCF12 TCF25 TCF4 TCP1 TENT5C TES TFEB TFEC TFRC TGFB1 TGFBR2 TGOLN2 THADA THOC2 THRAP3 TIAL1 TIAM2 TLE1 TLE4 TLE5 TLK1 TLN1 TMA7 TMCO1 TMEM123 TMEM131 TMEM131L TMEM154 TMEM156 TMEM243 TMOD3 TMPO TMSB10 TMSB4X TNFAIP8 TNFRSF13B TNFRSF17 TNPO1 TNRC6A TNRC6B TOMM7 TOX TP53INP1 TPI1 TPK1 TPM3 TPM4 TPR TPT1 TRA2A TRA2B TRAF3 TRAF3IP3 TRAF5 TRAK1 TRAM1 TRANK1 TRIM22 TRIM33 TRIM38 TRIM44 TRIO TRIP12 TRIR TRMT112 TRPM7 TSC22D3 TSHR TTC17 TTC7A TTN TUBA1B TUBB TUT4 TXN TXN2 TXNDC11 TXNDC5 TXNIP U2SURP UBA52 UBAC2 UBB UBC UBE2D2 UBE2D3 UBE2E1 UBE2E2 UBE2I UBE2K UBE2L3 UBE2N UBL5 UBQLN1 UBR1 UBR5 UBTF UBXN1 UCP2 UGCG UGP2 UIMC1 UPF2 UQCR10 UQCRB UQCRH UQCRQ URI1 USP12 USP15 USP24 USP25 USP3 USP32 USP34 USP6NL USP7 USP8 USP9Y USPL1 UTRN UTY UVRAG UXT VAMP8 VASP VAV1 VAV3 VDAC1 VIM VOPP1 VPS13B VPS13C VPS13D VPS29 VPS35 VPS4B VRK2 VTI1A WASF2 WASHC4 WDFY1 WDFY4 WIPF1 WNK1 WSB1 XAF1 XBP1 XIAP XPO1 XRCC5 XRCC6 XRN2 XYLT1 YBX1 YIPF4 YLPM1 YME1L1 YTHDC1 YWHAB YWHAZ YY1 ZBP1 ZBTB20 ZC3H13 ZC3H15 ZC3HAV1 ZCCHC10 ZCCHC7 ZDHHC20 ZDHHC21 ZEB1 ZEB2 ZFAND3 ZFAND6 ZFC3H1 ZFP36L1 ZFP36L2 ZFR ZHX2 ZMYM2 ZMYND8 ZNF106 ZNF107 ZNF148 ZNF207 ZNF215 ZNF292 ZNF407 ZNF609 ZNF638 ZNF644 ZNF652 ZNF721 ZNF800 ZRANB2

Column: 11010_2024_5064_MOESM11_ESM.xlsx-TAN-gene
Genes (351): ABTB1 ACSL1 ACSL5 ACTB ACTG1 ACTN1 ADGRE3 ADGRG3 AGTPBP1 ALPL ANKRD12 ANXA11 APBB1IP APOE APOL6 ARHGAP15 ARHGDIB ASAP1 ASPH ATG7 ATP11B B4GALT1 BASP1 BTG1 C5AR1 CAB39 CAP1 CCL3 CCL3L1 CCL4 CCL4L2 CD37 CD44 CD74 CD83 CDA CDKN2D CHCHD2 CLIC4 CMTM2 CORO1A COTL1 COX4I1 COXFA4L3 CPPED1 CSGALNACT2 CSTB CTSD CXCL8 CXCR2 CYBB CYRIB DAPP1 DDX60L DENND4A DGKD DMXL2 DOCK4 DOK3 DTX3L DYNLL1 DYSF EEF1A1 EGR3 EIF2AK2 ELF2 EPG5 EPSTI1 ERGIC1 ETV6 EXT1 FAM107B FCGR3B FFAR2 FGGY FNDC3B FOS FOXO3 FPR1 FTH1 GABARAPL2 GBP1 GBP4 GBP5 GCA GCH1 GIMAP4 GLT1D1 GNG2 GPCPD1 GRAMD1A GTPBP1 H3-3A HCAR3 HCLS1 HERC5 HIVEP2 HLA-DRA HSPA5 HSPB1 ICAM3 IFI16 IFI6 IFIH1 IFIT1 IFIT2 IFIT3 IFITM2 IFITM3 IFRD1 IGF1R IL1B IL1RN INTS6 IQGAP1 IQSEC1 IRAK2 IRAK3 ISG15 ISG20 JPT1 JUN KCNJ15 KLF2 KRT13 KRT15 KYNU LAMTOR4 LBR LIMS1 LMTK1 LRP10 LYZ MAML2 MAML3 MAP2K3 MAP4K4 MAPK14 MARCKS MCTP1 MCTP2 MEGF9 MGAT1 MIDN MIF MME MNDA MT-ATP6 MT-CO1 MT-CO2 MT-CO3 MT-CYB MT-ND2 MT-ND3 MT-ND4 MT-ND5 MTPN MX1 MX2 MYH9 MYL6 MYO1F N4BP1 NACA NBN NCF2 NDEL1 NDUFV2 NFIL3 NFKB1 NOTCH2NLC NPC2 NPL OAZ1 P4HA1 PABPC1 PARP14 PARP9 PCNX1 PFDN5 PFKFB3 PI3 PIK3AP1 PLSCR1 PNRC1 PRKCB PRKDC PROK2 PSMA7 PSMB9 PSTPIP2 PTMA PTPRE PYGL R3HDM4 RAB27A RAB31 RALGDS REPS2 RGS18 RGS2 RIGI RIPOR2 RNF144B RNF149 RNF213 RNF24 RPL10 RPL11 RPL12 RPL13 RPL13A RPL14 RPL15 RPL17 RPL18 RPL18A RPL19 RPL21 RPL23 RPL24 RPL26 RPL27 RPL27A RPL28 RPL29 RPL30 RPL32 RPL34 RPL35 RPL35A RPL36 RPL37 RPL37A RPL38 RPL39 RPL41 RPL6 RPL7A RPL8 RPL9 RPLP1 RPLP2 RPS10 RPS11 RPS12 RPS13 RPS14 RPS15 RPS15A RPS16 RPS18 RPS19 RPS2 RPS21 RPS23 RPS24 RPS25 RPS27 RPS27A RPS28 RPS29 RPS3 RPS3A RPS6 RPS7 RPS8 RSAD2 RTN3 RUBCNL S100A11 S100A12 S100A4 S100A6 S100A8 S100A9 S100P SAMD9 SAMD9L SAMHD1 SELL SERPINB9 SH3BGRL3 SH3BP5 SH3GLB1 SLC11A1 SLC2A3 SLC45A4 SLC8A1 SLPI SMCHD1 SOD2 SOS2 SP100 SP110 SP140 SP3 SPOPL SPP1 SRPK1 SRPK2 STAT2 STK17B SUSD6 SVIL TAGAP TALDO1 TANK TBC1D8 TKT TMCC3 TMEM123 TMEM140 TMEM71 TMSB10 TNFAIP2 TNFAIP3 TNFAIP6 TNFRSF10C TNFSF10 TNFSF13B TNIP1 TPM4 TRAF3IP3 TRIM22 TSEN34 TSPO TUBA1A TXN UBA52 UBE2E1 UBE2L6 UBR1 UQCRB USP10 USP3 VAPA VAV3 VIM VNN2 VPS37B VSIR XBP1 XPO6 XRN1 YPEL5 ZC3HAV1 ZDHHC20 ZEB1 ZEB2 ZYX

Column: 11010_2024_5064_MOESM11_ESM.xlsx-TAM-Unnamed_0
Genes (1068): A2M AAK1 ABCA1 ABHD5 ABL2 ABR ACAP2 ACER3 ACP5 ACSL3 ADAM17 ADAM28 ADAMDEC1 ADAP2 ADCY3 AFF1 AFF4 AGAP3 AGO3 AGPAT4 AHR AIF1 AKAP13 AKAP9 ALOX5 ALPK1 AMPD3 ANAPC11 ANKRD11 ANKRD12 ANKRD17 ANKRD37 ANKRD44 ANKS1A ANLN ANP32B ANP32E ANTXR2 AOAH AP1B1 AP1S3 AP2B1 AP3B1 APBB1IP APLP2 APP AQP9 ARB2A ARHGAP10 ARHGAP12 ARHGAP15 ARHGAP21 ARHGAP22 ARHGAP24 ARHGAP25 ARHGAP26 ARID1B ARIH1 ARL15 ARL4C ARL5A ARL6IP1 ARL6IP6 ARL8B ARMH3 ARPC2 ASAP1 ASF1B ASH1L ATAD2 ATAD5 ATF3 ATF6 ATF7IP ATF7IP2 ATG7 ATM ATP11A ATP13A3 ATP1B3 ATP2B1 ATP2C1 ATP5F1E ATP6V0A1 ATP6V1C1 ATP6V1H ATP8B4 ATP9B ATRX ATXN1 B3GLCT B4GALT5 BABAM2 BACH1 BAG3 BAIAP2 BANF1 BANP BARD1 BASP1 BATF BAZ1A BAZ2B BCAS2 BCAT1 BCL11A BCL2A1 BHLHE40 BIRC5 BIRC6 BLTP1 BMP2K BMPR2 BRAF BRCA1 BRCA2 BRIP1 BTBD2 BTBD9 BTG1 BTK BUB1 BUB3 C12orf57 C3 C5AR1 C9orf72 C9orf78 CAB39 CACUL1 CADM1 CALM1 CALM2 CAMK1D CAMK2D CARHSP1 CBL CBLB CBX3 CBX5 CCDC138 CCDC14 CCDC18 CCDC91 CCL18 CCL20 CCL4L2 CCL5 CCND3 CCNH CCNY CD109 CD163L1 CD2 CD247 CD3D CD3G CD44 CD52 CD7 CD96 CDC42SE2 CDK1 CDK5RAP2 CDK6 CDKAL1 CDKN3 CDR2 CEBPB CELF2 CELF6 CENPE CENPF CENPK CENPM CENPP CENPU CENPW CENPX CEP128 CEP170 CEP350 CEP55 CERS6 CFAP96 CFLAR CHCHD2 CHD9 CHEK1 CHKA CHLSN CHMP1B CHORDC1 CHST11 CIP2A CKAP2 CKAP5 CKLF CKS1B CLASP1 CLDND1 CLEC2D CLIC2 CLIC4 CLK1 CLSPN CMIP CMSS1 CNOT6L COG5 COMMD10 COP1 COQ10B COXFA4L3 CPEB2 CPEB3 CPEB4 CPQ CPVL CSF1R CSF2RA CSF3R CSGALNACT2 CST7 CSTB CTNNB1 CTNND1 CUL1 CWC15 CXCL2 CXCL3 CXCL8 CXCR4 CYB5R4 CYBB CYFIP1 CYRIB CYTH1 CYTIP DAPK1 DCAF6 DCK DDB2 DDX17 DDX24 DDX60L DEK DENND1A DENND3 DENND4A DENND5A DHDH DHFR DIAPH2 DIAPH3 DIP2B DISC1 DISP1 DMXL2 DNAAF9 DNAH17 DNAJA4 DNAJB1 DNAJB6 DNAJC9 DNMT1 DOCK10 DOCK11 DOCK2 DOCK4 DOCK8 DPYD DRAM1 DSE DST DTNB DTYMK DUSP1 DUSP2 DUT DYNC1H1 DYRK1A EDEM1 EEF1B2 EEPD1 EIF2AK2 EIF2AK3 EIF2S2 EIF4G3 ELL2 ELMO1 ELOVL5 EML4 ENGASE ENO1 ENTPD1 EPAS1 EPB41L2 EPG5 EPS15 EPSTI1 ERBIN ERH ERN1 ESCO2 ESYT2 ETNK1 ETS1 ETV6 EVI5 EVL EXOC4 FADS1 FAF1 FAM107B FAM111A FAM111B FANCI FBP1 FBXL14 FBXO11 FCER1G FCGR1A FCHO2 FCHSD2 FGD2 FGD4 FHIT FKBP5 FLI1 FMN1 FMNL2 FMNL3 FNBP1 FNDC3A FNDC3B FNIP1 FNIP2 FOS FOSB FOSL2 FOXN3 FOXO3 FRMD4A FRMD4B FRYL FTH1 FYB1 FYN G0S2 G3BP1 GAB2 GADD45B GADD45G GALM GALNT2 GAPDH GAS2L3 GBE1 GBP1 GBP4 GEM GGCT GIPC1 GK GLO1 GLS GMNN GMPS GNA12 GNA13 GNAQ GNB4 GNG2 GNLY GOLGA4 GPBP1 GPR137B GPR183 GPR34 GPRIN3 GRK3 GSK3B GTF2H1 GTF2I GTF2IRD1 GTSE1 GYS1 GZMA GZMB H1-10 H2AX H2AZ1 H2AZ2 H4C3 HADHA HAMP HAUS2 HAUS6 HCLS1 HCST HECA HELLS HELZ HERC1 HERC4 HEXA HIBCH HIF1A HINT1 HIP1 HIVEP1 HIVEP2 HLA-DQA1 HLA-DQB1 HLA-DRA HLA-DRB1 HMGB1 HMGB2 HMGN1 HMGN2 HMMR HNRNPA3 HNRNPAB HNRNPC HNRNPD HNRNPR HNRNPU HOMER1 HP1BP3 HS3ST1 HSPA1L HSPA6 HSPA9 HSPH1 HTRA1 ICAM1 IDH2 IER2 IER3 IFI16 IFI44 IFI44L IFITM2 IFNGR1 IFRD1 IFT25 IGF2R IGSF6 IKZF1 IL13RA1 IL17RA IL1B IL32 IL6ST IL7R ILRUN INPP5D INSIG1 INTS6 IQCN IQGAP2 IRAK2 IRAK3 IRF8 ISG20 ITFG1 ITFG2 ITGA4 ITGAV ITGB3BP ITPKB ITPR2 ITSN2 JAK2 JARID2 JAZF1 JMJD1C JMY JPT1 JUN JUNB KANSL1 KANSL1L KCNMA1 KDM2A KDM4B KDM6B KIF11 KIF1B KIF20B KIF22 KLF6 KLHL18 KLHL28 KLHL5 KLHL6 KMO KMT2C KNL1 KNTC1 KPNA2 KPNB1 KTN1 KYNU L3MBTL4 LARP4B LARP7 LBR LCOR LCP2 LDHB LDLRAD4 LGALS1 LHFPL2 LMNB1 LONRF3 LPAR6 LPCAT2 LPIN2 LPP LRBA LRCH1 LRMDA LRRK1 LSM2 LSM3 LSM4 LSM5 LSP1 LY86 LYN LYZ MACF1 MAD2L1 MAML2 MAML3 MAN1A1 MAN2A1 MANBA MAP2K3 MAP3K2 MAP3K5 MAP3K8 MAP4K4 MAPKAP1 MBNL1 MBP MCM3 MCM4 MCM5 MCM6 MCM7 MCOLN2 MCTP1 MCU MED13L MEF2A MEF2C MELK MERTK MGAT1 MGAT4A MGAT5 MGLL MGST2 MIMS1 MKI67 MKLN1 MKNK1 MLEC MMP19 MOB4 MRPS6 MRTFA MT-ATP8 MT-ND4L MT-ND5 MT2A MTSS1 MX1 MX2 MXD1 MYCBP2 MYLIP MYO1E MYO1F MYO9B MZT2A MZT2B N4BP2L2 NAA50 NAF1 NAMPT NAP1L1 NAP1L4 NAPA NASP NCAPD3 NCAPG NCAPG2 NCK2 NCKAP1L NCOA2 NCOA3 NCOR1 NCOR2 NEDD4L NF1 NFAT5 NFIC NFKB1 NFKBIA NHSL1 NIPBL NKG7 NKRF NOCT NOP58 NOTCH2NLC NPC1 NPHS1 NPL NR4A1 NR4A2 NR4A3 NRIP1 NRP2 NSD1 NSD2 NSMCE2 NT5C2 NUB1 NUCB1 NUCKS1 NUCLEOLIN NUDT9 NUF2 NUMB NUP210 NUP210L NUSAP1 OGFRL1 OPA3 ORC6 OSBPL3 OXR1 OXSR1 P4HA1 PA2G4 PABPC1 PACSIN2 PAG1 PAK1 PAK2 PALD1 PALM2AKAP2 PAN3 PAPSS2 PARP1 PARP14 PARP4 PARP9 PBRM1 PCCA PCLAF PCM1 PCNA PDE4A PDE4B PDE4C PDE4DIP PDE7A PDE8A PDK3 PDK4 PDS5B PELI1 PFDN1 PFN1 PHACTR4 PHC2 PHKB PHLDA1 PIAS1 PICALM PIK3R1 PIK3R5 PIP4K2A PITPNC1 PKN2 PKNOX1 PLA2G4C PLAUR PLCG2 PLIN2 PLPP3 PLXDC2 PNLDC1 POLA1 POLD3 POLG2 POLQ POLR3G PPARG PPIA PPM1G PPM1L PPP6R2 PRC1 PREX1 PRIM1 PRKAG2 PRKCH PRKDC PRMT2 PRNP PRRC2B PSD3 PSIP1 PSMA7 PSMB9 PTEN PTGES3 PTMA PTPN1 PTPN2 PTPN22 PTPRC PTPRJ PTTG1 PTTG1IP PUM2 QKI R3HDM2 RAB7A RABGAP1L RABGEF1 RAC2 RACGAP1 RAD21 RAD51AP1 RAD51B RALA RALGAPA1 RAN RANBP1 RANBP2 RAP1A RAPGEF1 RAPGEF2 RAPGEF6 RASA1 RASAL2 RASGRP3 RB1 RBBP7 RBBP8 RBKS RBL1 RBM39 RBM47 RBM6 RBMX RBPJ RCSD1 REL RERE RESF1 REV3L RFC1 RFC3 RFTN2 RHBDF2 RHOH RICTOR RIN2 RIN3 RIPK2 RLF RNASET2 RNF111 RNF13 RNF144B RNF19A RNF213 ROCK1 RPA3 RPL31 RPL35A RPL8 RPLP0 RPS20 RPS5 RPS6KA2 RPS6KA3 RPSA RREB1 RRM1 RRM2 RUFY3 RUNX1 RUNX3 RUVBL2 RYBP S100A10 S100A11 S100A4 S100A6 S100A8 S100A9 S100B SAMD9L SAMSN1 SARNP SBF2 SCARB1 SDCCAG8 SDS SEC14L1 SECISBP2 SEMA3C SENP6 SEPTIN7 SERF2 SESTD1 SET SETX SFMBT2 SGK3 SGO2 SH3BGRL3 SH3BP5 SH3KBP1 SH3PXD2B SH3RF3 SHCBP1 SHTN1 SIK3 SIPA1L1 SIVA1 SKA2 SKAP1 SKAP2 SKIC8 SLA SLC11A1 SLC16A10 SLC1A3 SLC20A1 SLC25A17 SLC25A25 SLC25A5 SLC2A5 SLC45A4 SLC4A7 SLC5A3 SLC60A2 SLC8A1 SLC8B1 SLC9A9 SLCO2B1 SLF2 SMAP2 SMARCA2 SMC1A SMC2 SMC3 SMC4 SNAP23 SNAPC1 SNRNP25 SNRPB SNRPD1 SNRPD2 SNRPF SNRPG SNTB1 SNX13 SNX29 SNX9 SOCS3 SOCS6 SOD2 SORL1 SP100 SP110 SPAG9 SPIDR SPP1 SPRED1 SPTLC2 SRGAP1 SRGAP2 SRGAP2B SRGAP2C SRI SRRM1 SRSF10 SRSF7 SSH1 SSH2 ST13 ST6GAL1 ST8SIA4 STAG1 STAT4 STAU2 STIP1 STK10 STK17A STK17B STK3 STMN1 STX7 SUB1 SUCLG1 SUCLG2 SUMF1 SUPT16H SUSD6 SUZ12 SYF2 SYK SYNE2 TAB2 TACC1 TACC3 TAGAP TANC2 TANK TAOK1 TAOK3 TBC1D1 TBC1D14 TBC1D16 TBC1D22A TBC1D5 TBC1D8 TBCB TBL1XR1 TBXAS1 TCF12 TCF19 TCP1 TENT2 TENT5A TERF2IP TET2 TFDP2 TFPI TGFBR1 TGFBR2 TIMM10 TIMP1 TK1 TLR2 TMCC1 TMCO1 TMEM106C TMPO TNFAIP3 TNFAIP8 TNFSF10 TNPO1 TNRC6B TNS3 TOGARAM1 TOP2A TOPBP1 TP53BP2 TPST1 TPX2 TRA2B TRAF3 TRAPPC9 TRIM22 TRIM69 TRIO TRIP12 TRPM2 TRPS1 TSC22D1 TSC22D2 TSPAN14 TTC17 TTF2 TTLL5 TUBA1B TUBA1C TUBB TULP2 TYMS U2SURP UBAC2 UBAP1 UBB UBE2C UBE2D3 UBE2E2 UBE2H UBE2K UBE2R2 UBE2S UBE2W UBL3 UBR1 UBR5 UBTD2 UHRF1 USP1 USP12 USP15 USP32 USP34 USP36 USP9X UTRN UTY UVRAG VAV3 VPS13B VPS13C VPS37B VRK1 VTI1A VWA8 WASF2 WASHC4 WDFY1 WDFY2 WDFY3 WDFY4 WDR7 WDR70 WHRN WNK1 WTAP WWOX XAF1 XRCC5 YTHDF3 YWHAB YWHAH ZBTB1 ZBTB16 ZBTB20 ZBTB35 ZC3H12C ZC3HAV1 ZDHHC14 ZDHHC20 ZFAND3 ZFAND5 ZFHX3 ZFP36 ZFYVE16 ZHX2 ZNF148 ZNF267 ZNF331 ZNF438 ZNF609 ZNF638 ZNF710 ZNF804A ZSWIM6 ZWINT
